Paper: PMC12615305 (part 1 of 2)
Source: Rummagene, which extracts columns of genes from supplementary tables. Genes are given as human symbols even where the study used another organism, and not in the table's order.

Column: mmc4.xlsx-Public_iCCA_glycopeptides-Summary_of_4_371_N-glycopeptides_identified_in_iCCA_reported_by_Li_et_al
Genes (855): A1BG A2M AADAC ABCA1 ABCA13 ABCA6 ABCB5 ACAP2 ACAT2 ACE ACP2 ACTL6B ACTR8 ADAM10 ADAMTS12 ADAMTS16 ADAMTS18 ADAMTS20 ADAMTSL4 ADAP2 ADCY2 ADGRA3 ADGRB3 ADGRE3 ADGRG6 ADGRL3 ADGRV1 ADH4 ADPRHL1 AEBP1 AFM AGBL2 AGBL3 AGL AGRN AGTR1 AHSG AK9 ALCAM ALPL ANAPC4 ANGPTL3 ANGPTL6 ANKHD1 ANKIB1 ANKRD6 ANO1 ANPEP ANTXR1 AOC3 APCS APLP2 APMAP APOB APOD APOH APPL2 ARHGAP42 ARHGEF19 ARHGEF4 ARL17A ARSD ARSL ARVCF ASAH1 ASGR1 ASPH ASPN ATAD3A ATAD5 ATL3 ATP1A2 ATP1B1 ATP6V1C2 ATP7A ATRN ATRX AZGP1 B3GALT6 BABAM1 BCAM BCHE BGN BIVM BLTP3A BPTF BRWD1 BTD BTN3A3 C11orf24 C1QA C1R C1orf167 C2 C2CD3 C2orf15 C3 C4A C4B C4BPB C5 C6 C7 C8A C8B C9 CA3 CACNA1C CACNA2D1 CADM1 CADM2 CALR CALU CANT1 CAPN10 CASP8AP2 CASS4 CCDC144A CCDC18 CCDC27 CCDC40 CCDC88C CCL28 CCP110 CD14 CD163 CD180 CD22 CD276 CD302 CD36 CD44 CD47 CD63 CD68 CD74 CDC23 CDC50A CDH18 CDH2 CDH5 CDHR2 CDHR5 CDK14 CDKL3 CEACAM1 CEACAM20 CEACAM5 CEACAM8 CELSR1 CEMIP2 CEND1 CENPF CERS2 CERS4 CES1 CFAP61 CFB CFH CFHR1 CFHR3 CFHR5 CFI CFP CHD6 CHN2 CHRND CHST13 CLASP2 CLEC12A CLIP1 CLK1 CLN5 CLPTM1 CLPTM1L CLTC CLU CLUL1 CMYA5 CNDP1 CNTN2 COL12A1 COL14A1 COL3A1 COL6A1 COL6A2 COL6A3 COLEC12 COLGALT1 COMP COPA CP CPD CPVL CREG1 CRELD2 CRLF2 CRNKL1 CSDE1 CSF1 CSNK2A2IP CST8 CTNND1 CTNND2 CTSA CTSC CTSD CTSF CTSL CTSZ CUL4B CUL9 CYFIP2 CYP3A43 CYP4F22 DAB2 DCN DDB1 DDX27 DDX46 DGKK DHX57 DIDO1 DIRAS3 DISC1 DLEC1 DLG4 DMAC2 DNA2 DNAAF4 DNAH1 DNAH14 DNAH3 DNAH5 DNAI4 DNAJB9 DNTTIP1 DOCK6 DOT1L DPAGT1 DPEP1 DPP4 DPP7 DPY19L4 DSC2 DSG2 DSP DUS3L DUSP5 DVL3 ECE1 ECM1 ECPAS EDEM3 EGFR EHBP1L1 ELANE ELFN2 EMB EMC1 EMILIN1 ENPEP ENPP1 ENPP7 ENTPD1 ENTPD5 EPB41 EPB41L4B EPCAM EPN3 EPX ERAP2 ERCC5 ERG ERI2 ERICH3 ERLIN1 ERLIN2 ERO1A ERVMER34-1 ETV7 F11R F2 F2RL2 FABP7 FAM151A FAM171B FAM20A FAM234A FAP FBN1 FBN3 FCGRT FCN3 FGA FGB FGFR3 FGG FGL2 FHAD1 FIG4 FKBP10 FKBP15 FKBP9 FLT1 FMOD FN1 FNDC4 FOLR3 FOXN3 FRAS1 FREM3 FSIP2 GAA GALNT1 GALNT17 GALNT3 GALNT5 GARIN2 GBA1 GCFC2 GEN1 GGH GGNBP2 GGT1 GGT7 GGTLC1 GLB1 GLB1L3 GLG1 GLT8D1 GLTPD2 GNS GOLGB1 GOLM2 GPAM GPBP1L1 GPC1 GPC3 GPNMB GRIK1 GRN GUSB GZMH H6PD HAGH HAPLN4 HCAR3 HERC1 HEXA HFM1 HGSNAT HLA-A HLA-B HLA-C HLA-DPB1 HLA-DRA HLA-DRB1 HNRNPLL HOXD1 HP HPR HPX HRG HRH2 HS2ST1 HS3ST2 HS3ST3A1 HSD11B1 HSD17B12 HSP90B1 HSPG2 HYDIN HYOU1 ICAM1 ICAM3 ICOSLG IFT38 IGF1R IGF2BP1 IGF2R IGSF8 IL4 IL7 IMPG1 INSR IQCE IQGAP1 ISG20L2 ITCH ITGA1 ITGA3 ITGA5 ITGA6 ITGA9 ITGAM ITGAV ITGAX ITGB1 ITGB2 ITGB5 ITGB6 ITGB7 ITIH2 ITIH3 ITPR1 ITPR2 JADE1 JAM3 JCHAIN JMJD8 KBTBD12 KCNA10 KCNH2 KCNMA1 KCTD3 KDM3A KDM6A KDR KIAA1210 KIF21B KIF26B KIF2A KIF2C KIF4B KIT KLF10 KLKB1 KNG1 KNL1 KRT3 KTN1 LAMA4 LAMA5 LAMB1 LAMB2 LAMC1 LAMC2 LAMP1 LAMP2 LDAF1 LEKR1 LEMD3 LGALS3BP LGMN LHX3 LIPA LMAN2 LMBRD1 LMF2 LOXHD1 LRBA LRFN3 LRG1 LRIG1 LRP1 LRP1B LRP4 LRP6 LRP8 LRRC32 LRRC8C LTBR LTF LTN1 LTV1 LUM LUZP2 LUZP4 LVRN M6PR MACF1 MACO1 MACROD2 MAGEB10 MAGEE1 MAN1A1 MAN2B1 MAN2B2 MAP3K20 MAP3K21 MAP4K4 MASP1 MCCC1 MDC1 MECOM MED1 MED16 MED4 MEIOB MEIOC MFAP4 MFGE8 MIA2 MIA3 MICAL3 MID1 MKRN2 MME MMP23B MMRN2 MOXD1 MPO MPP7 MPZL2 MRC1 MRC2 MRPL3 MSANTD1 MSH5 MSH6 MST1 MTCL2 MUC16 MXRA5 MYH13 MYH15 MYH2 MYO18B MYO1A MYO1H NAA16 NAAA NACA2 NARF NCKAP1 NCKAP5L NCOA1 NCOR2 NCSTN NDFIP2 NEB NEBL NFASC NFRKB NGLY1 NID2 NMT1 NNT NOL8 NOMO1 NOMO2 NPAS3 NPTN NRAP NRCAM NRG2 NRP1 NSD1 NSMCE1 NT5E NTF4 NTM NTN1 NUMA1 NUP210 NUP98 OGN OLFM1 OLFML1 OLFML3 OR10J1 OR9K2 ORM1 ORM2 OS9 OTOP3 OXR1 P2RX4 P2RX7 P4HA1 P4HA2 PBXIP1 PCDHA10 PCDHAC1 PCLO PCNT PCSK7 PCYOX1 PDE4DIP PDE6C PDGFC PECAM1 PECR PEX3 PFKFB3 PHKB PHLDB2 PHTF1 PHYHIPL PIGB PIGS PIKFYVE PITX2 PKN2 PLA2G4F PLBD1 PLCB4 PLD3 PLOD1 PLOD2 PLOD3 PLPP2 PLPPR4 PLXNA1 PLXNB1 PLXNB2 PODN POGLUT1 POLA1 POLR3A PON1 PON2 PON3 POSTN PPIL1 PPM1D PPM1L PPP1R9B PPP2R3A PPT1 PRAG1 PRELP PRG4 PRKCSH PRKD1 PROC PRR14L PRRX2 PSAP PSMA3 PTGFRN PTPRC PTPRF PTPRJ PTPRO PXDN PZP QRFPR RABGAP1 RAD18 RAPH1 RASGRF2 RBM28 RBMY1F RCC2 RCN1 RCN3 RELCH RFPL2 RGPD8 RGS16 RGS22 RHOBTB2 RIC1 RICTOR RIF1 RIPOR2 RPN1 RPN2 RPS6KC1 RSPH10B RTF1 RTN3 SAMD13 SAP30BP SATB1 SCARB2 SCHIP1 SCN7A SCNN1A SDAD1 SEL1L SEMA3G SEMA4C SERPINA1 SERPINA10 SERPINA3 SERPINB2 SERPINC1 SERPIND1 SERPINF1 SERPING1 SETBP1 SEZ6L SGCB SGO2 SH3PXD2A SHBG SIGLEC9 SIRPB1 SKI SLC35G5 SLC39A14 SLC46A1 SLC7A1 SLCO1B3 SLMAP SMARCE1 SMO SMURF1 SNAP91 SND1 SOD3 SORCS3 SORL1 SORT1 SPG11 SPTB SQOR SRCIN1 SRRM2 SRRM4 SSR1 SSR2 ST3GAL1 ST6GAL2 ST8SIA2 STAB1 STARD8 STK25 STOML3 STON1 STOX2 STS STT3A STT3B STX8 SUMF1 SUMF2 SUN1 SUN2 SURF6 SUSD2 SYDE2 SYK SYNGAP1 TAMALIN TBC1D15 TCEA3 TCF4 TDRD6 TENM1 TEX264 TF TFPI TFR2 TFRC THBS1 THBS2 THOC1 THY1 TIAM1 TIE1 TIMP1 TIMP3 TINAGL1 TKT TLL1 TLR3 TM2D1 TM9SF3 TMC5 TMED9 TMEFF1 TMEM131 TMEM156 TMEM245 TMEM87A TMEM87B TMEM8B TMOD1 TMTC3 TNC TNFRSF9 TNIP2 TNRC6C TOP2B TOR1AIP1 TOR1AIP2 TOR1B TP53TG5 TPP1 TPR TRAK1 TRAP1 TRAPPC8 TRDMT1 TREX1 TRIP11 TRMT10C TRPM7 TRPV3 TRRAP TSHZ3 TSPAN6 TSPAN8 TTC3 TTN TUFM TXNDC15 U2SURP UBAC1 UGP2 UGT1A10 UGT1A3 UGT1A4 UGT2B15 UGT2B7 UNC80 USP17L2 USP34 USP37 USP5 USP9Y UTP25 VARS1 VASN VCAN VCL VCPIP1 VNN1 VPS13C VPS13D VTN VWA3B VWF WDPCP WDR24 WDR46 WIPI1 WRN WWC2 XRCC4 YWHAE ZC3H13 ZFAT ZFP90 ZMYM3 ZMYND11 ZMYND8 ZNF106 ZNF181 ZNF189 ZNF280D ZNF383 ZNF445 ZNF473 ZNF609 ZNF728 ZNF79 ZRANB3 ZSCAN20 ZYG11A ZZZ3

Column: mmc4.xlsx-unique_in_iCCA-Unnamed_1
Genes (810): A1BG AADAC ABCA1 ABCA13 ABCA6 ABCB5 ACAP2 ACAT2 ACE ACP2 ACTL6B ACTR8 ADAM10 ADAMTS12 ADAMTS16 ADAMTS18 ADAMTS20 ADAMTSL4 ADAP2 ADCY2 ADGRA3 ADGRB3 ADGRE3 ADGRG6 ADGRL3 ADGRV1 ADH4 ADPRHL1 AFM AGBL2 AGBL3 AGL AGRN AGTR1 AHSG AK9 ALCAM ALPL ANAPC4 ANGPTL3 ANGPTL6 ANKHD1 ANKIB1 ANKRD6 ANO1 ANPEP ANTXR1 AOC3 APCS APLP2 APMAP APOB APOD APOH APPL2 ARHGAP42 ARHGEF19 ARHGEF4 ARL17A ARSD ARSL ARVCF ASAH1 ASGR1 ASPN ATAD3A ATAD5 ATL3 ATP1A2 ATP1B1 ATP6V1C2 ATP7A ATRN ATRX AZGP1 B3GALT6 BABAM1 BCAM BCHE BGN BIVM BLTP3A BPTF BRWD1 BTD BTN3A3 C11orf24 C1R C1orf167 C2 C2CD3 C2orf15 C3 C4A C4B C4BPB C5 C6 C7 C8A C8B C9 CA3 CACNA1C CACNA2D1 CADM1 CADM2 CALR CALU CANT1 CAPN10 CASP8AP2 CASS4 CCDC144A CCDC18 CCDC27 CCDC40 CCDC88C CCL28 CCP110 CD14 CD163 CD180 CD22 CD276 CD302 CD36 CD44 CD47 CD63 CDC23 CDC50A CDH18 CDH2 CDHR2 CDHR5 CDK14 CDKL3 CEACAM1 CEACAM20 CEACAM5 CEACAM8 CELSR1 CEMIP2 CEND1 CENPF CERS2 CERS4 CES1 CFAP61 CFH CFHR1 CFHR3 CFHR5 CFI CFP CHD6 CHN2 CHRND CHST13 CLASP2 CLEC12A CLIP1 CLK1 CLN5 CLPTM1 CLTC CLU CLUL1 CMYA5 CNDP1 CNTN2 COL14A1 COL3A1 COL6A1 COL6A2 COL6A3 COLEC12 COLGALT1 COMP COPA CP CPD CPVL CRELD2 CRLF2 CRNKL1 CSDE1 CSF1 CSNK2A2IP CST8 CTNND1 CTNND2 CTSA CTSD CTSF CTSL CTSZ CUL4B CUL9 CYFIP2 CYP3A43 CYP4F22 DAB2 DCN DDB1 DDX27 DDX46 DGKK DHX57 DIDO1 DIRAS3 DISC1 DLEC1 DLG4 DMAC2 DNA2 DNAAF4 DNAH1 DNAH14 DNAH3 DNAH5 DNAI4 DNAJB9 DNTTIP1 DOCK6 DOT1L DPAGT1 DPEP1 DPP4 DPP7 DPY19L4 DSC2 DSG2 DSP DUS3L DUSP5 DVL3 ECE1 ECM1 ECPAS EDEM3 EGFR EHBP1L1 ELANE ELFN2 EMB EMILIN1 ENPEP ENPP1 ENPP7 ENTPD5 EPB41 EPB41L4B EPCAM EPN3 EPX ERAP2 ERCC5 ERG ERI2 ERICH3 ERLIN1 ERLIN2 ERO1A ERVMER34-1 ETV7 F11R F2 F2RL2 FABP7 FAM151A FAM171B FAM20A FAM234A FAP FBN1 FBN3 FCGRT FCN3 FGB FGFR3 FGG FGL2 FHAD1 FIG4 FKBP10 FKBP15 FKBP9 FLT1 FMOD FN1 FNDC4 FOLR3 FOXN3 FRAS1 FREM3 FSIP2 GALNT1 GALNT17 GALNT3 GALNT5 GARIN2 GBA1 GCFC2 GEN1 GGH GGNBP2 GGT1 GGT7 GGTLC1 GLB1 GLB1L3 GLG1 GLT8D1 GLTPD2 GNS GOLGB1 GOLM2 GPAM GPBP1L1 GPC1 GPC3 GPNMB GRIK1 GRN GZMH H6PD HAGH HAPLN4 HCAR3 HERC1 HFM1 HGSNAT HLA-A HLA-B HLA-C HLA-DPB1 HLA-DRB1 HNRNPLL HP HPR HPX HRG HRH2 HS2ST1 HS3ST2 HS3ST3A1 HSD11B1 HSD17B12 HSP90B1 HSPG2 HYDIN HYOU1 ICAM1 ICAM3 ICOSLG IFT38 IGF1R IGF2BP1 IGF2R IGSF8 IL4 IL7 IMPG1 INSR IQCE IQGAP1 ISG20L2 ITCH ITGA1 ITGA5 ITGA6 ITGA9 ITGAM ITGAV ITGAX ITGB1 ITGB2 ITGB5 ITGB6 ITGB7 ITIH2 ITIH3 ITPR1 ITPR2 JADE1 JAM3 JCHAIN JMJD8 KBTBD12 KCNA10 KCNH2 KCNMA1 KCTD3 KDM3A KDM6A KDR KIAA1210 KIF21B KIF26B KIF2A KIF2C KIF4B KIT KLF10 KLKB1 KNG1 KNL1 KRT3 KTN1 LAMA4 LAMA5 LAMB1 LAMB2 LAMC1 LAMC2 LAMP1 LAMP2 LDAF1 LEKR1 LEMD3 LGALS3BP LGMN LHX3 LIPA LMAN2 LMBRD1 LMF2 LOXHD1 LRBA LRFN3 LRG1 LRIG1 LRP1 LRP1B LRP4 LRP6 LRP8 LRRC32 LRRC8C LTBR LTN1 LTV1 LUM LUZP2 LUZP4 LVRN M6PR MACF1 MACO1 MACROD2 MAGEB10 MAGEE1 MAN1A1 MAN2B1 MAN2B2 MAP3K20 MAP3K21 MAP4K4 MASP1 MDC1 MECOM MED1 MED16 MED4 MEIOB MEIOC MFAP4 MFGE8 MIA2 MIA3 MICAL3 MID1 MKRN2 MME MMP23B MMRN2 MOXD1 MPO MPP7 MRC1 MRC2 MRPL3 MSANTD1 MSH5 MSH6 MST1 MTCL2 MUC16 MXRA5 MYH13 MYH15 MYH2 MYO18B MYO1A MYO1H NAA16 NAAA NACA2 NARF NCKAP1 NCKAP5L NCOA1 NCOR2 NCSTN NDFIP2 NEB NEBL NFASC NFRKB NGLY1 NID2 NMT1 NNT NOL8 NOMO1 NOMO2 NPAS3 NPTN NRAP NRCAM NRG2 NRP1 NSD1 NSMCE1 NT5E NTF4 NTM NTN1 NUMA1 NUP210 NUP98 OGN OLFM1 OLFML3 OR10J1 OR9K2 ORM1 ORM2 OS9 OTOP3 OXR1 P2RX4 P2RX7 P4HA1 PBXIP1 PCDHA10 PCDHAC1 PCLO PCNT PCSK7 PCYOX1 PDE4DIP PDE6C PECAM1 PECR PFKFB3 PHKB PHLDB2 PHYHIPL PIGB PIGS PIKFYVE PITX2 PKN2 PLA2G4F PLCB4 PLD3 PLOD1 PLOD3 PLPP2 PLPPR4 PLXNA1 PLXNB1 PLXNB2 PODN POGLUT1 POLA1 POLR3A PON1 PON2 PON3 POSTN PPIL1 PPM1D PPM1L PPP1R9B PPP2R3A PPT1 PRAG1 PRELP PRG4 PRKD1 PROC PRR14L PRRX2 PSAP PSMA3 PTGFRN PTPRC PTPRF PTPRJ PTPRO PXDN PZP QRFPR RABGAP1 RAD18 RAPH1 RASGRF2 RBM28 RBMY1F RCC2 RCN1 RCN3 RELCH RFPL2 RGPD8 RGS16 RHOBTB2 RIC1 RICTOR RIF1 RIPOR2 RPN1 RPN2 RPS6KC1 RSPH10B RTF1 RTN3 SAMD13 SAP30BP SATB1 SCHIP1 SCN7A SCNN1A SDAD1 SEL1L SEMA3G SEMA4C SERPINA1 SERPINA3 SERPINB2 SERPINC1 SERPIND1 SERPINF1 SERPING1 SETBP1 SEZ6L SGO2 SH3PXD2A SIGLEC9 SIRPB1 SKI SLC35G5 SLC39A14 SLC46A1 SLC7A1 SLCO1B3 SLMAP SMARCE1 SMO SMURF1 SNAP91 SND1 SORCS3 SORL1 SORT1 SPG11 SPTB SQOR SRCIN1 SRRM2 SRRM4 ST3GAL1 ST6GAL2 ST8SIA2 STAB1 STARD8 STK25 STOML3 STON1 STOX2 STS STT3A STT3B STX8 SUMF1 SUMF2 SUN1 SUN2 SURF6 SUSD2 SYDE2 SYK SYNGAP1 TAMALIN TBC1D15 TCEA3 TCF4 TDRD6 TENM1 TEX264 TF TFPI TFR2 TFRC THBS1 THBS2 THOC1 THY1 TIAM1 TIE1 TIMP1 TIMP3 TKT TLL1 TLR3 TM2D1 TM9SF3 TMC5 TMED9 TMEFF1 TMEM131 TMEM156 TMEM87A TMEM87B TMEM8B TMOD1 TMTC3 TNC TNFRSF9 TNIP2 TNRC6C TOP2B TOR1AIP1 TOR1AIP2 TP53TG5 TPP1 TPR TRAK1 TRAP1 TRAPPC8 TRDMT1 TREX1 TRIP11 TRMT10C TRPM7 TRPV3 TRRAP TSHZ3 TSPAN6 TSPAN8 TTC3 TTN TUFM U2SURP UBAC1 UGP2 UGT1A10 UGT1A3 UGT1A4 UGT2B15 UGT2B7 UNC80 USP17L2 USP34 USP37 USP5 USP9Y UTP25 VARS1 VASN VCAN VCL VCPIP1 VNN1 VPS13C VPS13D VTN VWA3B VWF WDPCP WDR24 WDR46 WIPI1 WRN WWC2 XRCC4 YWHAE ZC3H13 ZFAT ZFP90 ZMYM3 ZMYND11 ZMYND8 ZNF106 ZNF181 ZNF189 ZNF280D ZNF383 ZNF445 ZNF473 ZNF609 ZNF728 ZRANB3 ZSCAN20 ZYG11A ZZZ3

Column: mmc4.xlsx-shared-Unnamed_1
Genes (196): A2M AADAC ACE ACP2 ADAM10 AEBP1 AFM AHSG ANPEP AOC3 APCS APMAP APOB APOD APOH ASAH1 ASPH ASPN ATRN BCAM BGN C1QA C3 C4A C4BPB C6 C7 C8A C9 CACNA2D1 CD276 CD47 CD68 CD74 CDH5 CEACAM1 CERS2 CERS4 CES1 CFB CFH CFI CLN5 CLPTM1 CLPTM1L CLU CNDP1 COL12A1 COL14A1 COL3A1 COL6A2 COL6A3 COLGALT1 CP CPVL CREG1 CRELD2 CTSC CTSD CTSF CTSL DCN DPY19L4 ECE1 EDEM3 EGFR EMC1 EMILIN1 ENTPD1 ENTPD5 ERO1A FBN1 FGA FGB FGG FGL2 FKBP10 FMOD FN1 GAA GGH GNS GPNMB GUSB HEXA HLA-DRA HOXD1 HP HPX HRG HSD11B1 HSP90B1 HSPG2 HYOU1 IGF2R ITGA1 ITGA3 ITGA5 ITGA6 ITGAM ITGAV ITGB1 ITGB2 ITIH2 JCHAIN KLKB1 KNG1 KTN1 LAMA4 LAMA5 LAMC1 LAMP1 LAMP2 LGALS3BP LGMN LRP1 LTF LUM M6PR MCCC1 MFAP4 MFGE8 MPO MPZL2 MRC2 NAAA NCSTN NGLY1 NID2 NOL8 NPTN NRAP OLFML1 OLFML3 ORM1 P2RX4 P4HA1 P4HA2 PCYOX1 PDGFC PECAM1 PEX3 PHTF1 PLBD1 PLD3 PLOD1 PLOD2 PLOD3 PLXNB1 PLXNB2 PODN PON1 PON2 POSTN PPT1 PRKCSH PTPRC PXDN RCN1 RGS22 RPN1 SCARB2 SEL1L SERPINA1 SERPINA10 SERPINA3 SERPINC1 SERPIND1 SERPINF1 SERPING1 SGCB SHBG SOD3 SORL1 SSR1 SSR2 STAB1 STT3A STT3B SUMF1 SUN2 SUSD2 TF THBS1 THY1 TINAGL1 TM9SF3 TMEM131 TMEM245 TNC TOP2B TOR1B TXNDC15 VCAN VTN ZNF79

Column: mmc4.xlsx-In-house_iCCA_glycopeptides-Unnamed_2
Genes (916): A2M ABCA12 ABCB10 ABCC11 ABCC12 ABCC3 ABCF3 ABL1 ACP2 ADAD2 ADAM10 ADAM29 ADAMTS12 ADAR ADARB1 ADCY2 ADCY6 ADCY9 ADD3 ADGRG7 ADGRL2 ADGRV1 AFF2 AFM AGAP3 AHSG AKAP11 AKAP8L ALCAM ALDH9A1 ALKBH3 ANAPC1 ANK3 ANKAR ANKHD1 ANKMY1 ANKRD1 ANKRD30B ANKRD36C ANKRD60 ANKS1B ANO6 ANPEP ANXA10 APBB1 APBB3 APC2 APLP1 APMAP APOB APOD APOH ARCN1 ARHGAP12 ARHGAP30 ARHGAP42 ARHGEF37 ARL13A ARMC5 ARSL ASAH1 ASCC3 ASPH ASPN ASTE1 ATF7IP ATG2B ATG7 ATP13A4 ATP13A5 ATP2B2 ATP6AP1 ATP6V0E1 ATP6V1C2 ATP7A ATP8A2 ATR ATRN ATRNL1 AUNIP AVIL AXDND1 AZGP1 AZU1 B3GNT7 BABAM1 BARD1 BAZ2A BAZ2B BCHE BCKDK BCL6 BCO2 BDH1 BDP1 BFAR BGN BICDL1 BLTP1 BRCA2 BRD10 BRPF1 BRWD1 BTAF1 BTBD17 BTBD18 C12orf71 C1QA C1QTNF2 C1R C1RL C3 C4A C5orf24 C6 C7orf57 C8A C9 CACNA1E CACNA2D1 CAND1 CAPN1 CAPN10 CASP8AP2 CBLN1 CBLN2 CCDC110 CCDC144A CCDC158 CCDC171 CCDC185 CCDC191 CCDC195 CCDC88A CCNC CCNI CCT6B CD14 CD163 CD163L1 CD226 CD276 CD47 CD59 CD63 CD68 CD74 CDAN1 CDC50B CDH23 CDH3 CDHR1 CDK12 CDY1 CEACAM1 CELSR3 CEMIP2 CENPC CEP104 CES1 CFAP52 CFAP54 CFAP57 CFAP58 CFB CFH CFHR2 CFI CHD8 CHL1 CHN2 CHP1 CHST14 CIB1 CIC CILP2 CIP2A CIT CLEC16A CLMP CLPTM1L CLU CMYA5 CNKSR2 CNN2 CNOT1 CNTLN CNTN1 CNTN5 COBLL1 COCH COL12A1 COL5A2 COL6A1 COL6A2 COL6A3 COMP CP CPVL CR1 CRB1 CREB3 CREB3L2 CREG1 CRLF2 CRMP1 CSMD3 CSPP1 CTSA CTSC CTSD CTSF CTSL CUBN CUL4B CUL7 CUX2 CXorf58 CYFIP1 CYP2A6 CYP4B1 CYTH1 DACH1 DCAF7 DCHS2 DCLK2 DCN DDIAS DDX4 DDX60 DENND1B DENND4A DGAT2 DGAT2L6 DIRAS1 DIS3L DLEC1 DMD DNAH3 DNAH5 DNAH6 DNAI4 DNM3 DOCK10 DOP1B DSG2 DSP DTWD1 DYNC1H1 DYNC1LI2 EDN1 EEA1 EEF1AKMT2 EFCAB14 EFCAB3 EFCAB7 EFCC1 EFNA5 EIF2B3 EIF3I ELANE ELAVL4 EMC1 EMILIN1 ENDOU ENPEP ENTPD1 ENTPD5 EPB41 EPM2A EQTN ERC1 ERCC6L2 ERLIN1 ERO1A ESPNL ETAA1 EVI2A EXOSC8 EXTL3 EZH2 F2 F2R F3 F5 F8 FADS3 FAM120C FAM193A FAM81B FAN1 FANCA FANK1 FARS2 FBF1 FBN1 FBXL13 FBXL14 FBXL17 FBXO9 FCGRT FCHO1 FCRL6 FGB FGG FIGN FKRP FLT4 FN1 FREM2 FRMD4A FRYL FSCN1 FSD1L GAA GABRA1 GABRB1 GABRR3 GAK GALNT18 GCN1 GDA GDPD1 GET4 GGH GGT7 GJB4 GLB1L GNL3L GNS GOLGB1 GORASP2 GPALPP1 GPATCH8 GPKOW GPNMB GPR35 GPRC6A GPRIN1 GRHL2 GRIA1 GRIN2B GRIN3A GRIN3B GRM3 GRN GTF2I GTF3A GTF3C1 GUCA1C GUCY1A1 GUSB HBS1L HECTD1 HECW1 HEG1 HERC1 HERC2 HEXA HEYL HGF HKDC1 HLA-DRA HMCN2 HMSD HNRNPH2 HOXB1 HP HPX HRG HSD11B1 HSD17B4 HSP90B1 HSPG2 HSPH1 HTT HYDIN HYOU1 IARS2 IFFO1 IFNL1 IFT140 IGF2BP2 IGF2BP3 IGSF10 IL17RC IL1A IL40 IMPACT IMPG2 INPP4A INTS6L IQGAP1 IRAK3 ITGA1 ITGA2 ITGA3 ITGA6 ITGAE ITGAL ITGAM ITGAV ITGAX ITGB1 ITGB2 ITGB3 ITGB6 ITIH1 ITIH2 ITIH4 IZUMO3 KALRN KCNA10 KCND1 KCNE1 KCNH2 KCNH4 KCNK13 KCNS2 KCNU1 KCTD2 KDM5A KHNYN KIAA0319L KIAA0408 KIAA0825 KIAA1210 KIAA1217 KIDINS220 KIF11 KIF15 KIF20B KIF21B KIF24 KIR2DS5 KITLG KLB KLF10 KLK11 KLKB1 KNG1 KNSTRN KPNA2 KSR2 LAMA2 LAMA3 LAMA4 LAMA5 LAMC1 LAMP1 LAMP2 LARGE2 LARS1 LCN2 LCOR LCT LDLR LGALS3BP LGMN LIAT1 LILRA5 LINGO3 LIPT1 LMBRD1 LMO7 LRFN5 LRG1 LRP1 LRP6 LRRC19 LRRC53 LRRN2 LRRTM1 LRSAM1 LRTM3 LSR LTBP1 LTF LTV1 LUM LYSMD3 M6PR MACF1 MACROD2 MAGEC1 MAGEC2 MAN2B1 MAP1S MAP3K19 MAP4K4 MAPRE1 MARF1 MARVELD2 MASP2 MCAM MCCC1 MDN1 MECOM MEI4 MEIOC MEP1B METTL16 MFAP4 MFGE8 MGAM MGAT5B MIA2 MID1 MINAR1 MKX MMP27 MOCOS MPDZ MPO MRC1 MRPL10 MRPS16 MTMR14 MTO1 MTUS2 MUC15 MUC5AC MUC5B MXRA5 MYCBP2 MYH15 MYH7B MYO1D MYO1H MYO3B MYO5A MYO7A MYOCD MYORG MYSM1 NAA16 NAA40 NAA80 NCAPG2 NCKAP5L NCLN NCOA6 NCOA7 NCR3 NCSTN NDRG2 NEB NEBL NECTIN1 NEK1 NELFCD NEXMIF NFIL3 NINL NIPSNAP2 NKRF NMT1 NOL4 NOMO3 NOS1 NOS1AP NOX3 NPC2 NPFFR2 NR1D2 NRAP NSD1 NSRP1 NT5E NUDT12 NUMA1 NUP210 NUP50 ODF4 OLFM2 OLFM3 OLFM4 OLFML2B OPLAH OR10A2 OR11G2 OR6B1 OR8G5 ORC2 ORM1 ORM2 OS9 OSBPL8 OSTM1 OXTR P2RX4 P2RX7 P4HA1 PACSIN1 PC PCDH9 PCDHGB4 PCNX1 PCYOX1 PDE6C PEAK1 PFAS PFN4 PGLYRP2 PHACTR2 PI4KB PIGR PIH1D1 PIK3R2 PIWIL2 PKD1 PKD2L2 PKP1 PLA2G15 PLBD1 PLBD2 PLD3 PLEKHA6 PLEKHG1 PLOD1 PLOD2 PLVAP PLXDC2 PNPT1 POC5 PODN POLD2 PON1 PON2 POPDC1 POSTN POU5F2 PPM1D PPM1K PPP1R12B PPP1R13B PPP2R3A PPT1 PRAMEF22 PRAMEF25 PRDM15 PRDM6 PRDM8 PRKAB2 PRKDC PRPF18 PSAP PSG3 PTH1R PTK7 PTPN13 PTPRC PTPRK PTPRQ PTPRZ1 PTTG1IP PUS7 PWWP4 PXDN PZP RABGAP1 RAD51AP2 RAD9A RALGAPB RAPGEF4 RASA1 RBM15B RBM34 RCOR1 RDH14 REPS1 RIGI RINT1 RMC1 RNASE11 RNASET2 RNF2 RNFT1 RPL32 RPN1 RPS6KC1 RSL1D1 RUNDC3A S100PBP SAP30 SARS1 SCAND3 SCARA3 SCARB2 SCEL SCN8A SCNN1D SCYL2 SEL1L SEMA3D SENP7 SERPINA1 SERPINA10 SERPINA3 SERPINA4 SERPINB7 SERPINC1 SERPIND1 SERPINF1 SERPING1 SETD2 SETX SGO2 SGSM3 SH3PXD2A SHROOM4 SIAE SIGLEC10 SIPA1L1 SIRPA SKIDA1 SLAMF6 SLC1A5 SLC25A38 SLC2A12 SLC39A14 SLC40A1 SLC4A5 SLC6A14 SLC6A15 SLC6A5 SLC6A9 SLFN12L SLX4 SMARCC2 SMC1A SMC4 SMC5 SMO SNAI2 SNTB2 SNW1 SNX18 SNX27 SOD3 SORCS2 SORCS3 SORL1 SOX3 SPAG17 SPAG9 SPARC SPATA32 SPATS1 SPATS2L SPIN2B SPPL2A SPRYD7 SPTA1 SRBD1 SRGAP3 SRSF2 SSBP3 SSH3 SSR1 SSR2 ST7 ST8SIA6 STARD9 STIM1 STIP1 STK24 STRN4 STT3A STT3B STX1B STXBP4 SUCLG2 SULF2 SUMO1 SUPT5H SUZ12 SYDE2 SYNGAP1 SYPL1 SZT2 TANK TAS2R20 TASOR2 TBC1D30 TBX5 TDRD3 TDRD6 TDRP TENM1 TET2 TF TFAP2D TFRC TGM4 THBS1 THBS2 THSD4 TIMELESS TIMM23 TINAG TLL1 TLR9 TM2D3 TMEM117 TMEM126A TMEM131 TMEM132B TMEM132C TMEM178A TMEM245 TMEM260 TMEM43 TMPRSS11B TMPRSS11E TNC TNFRSF11A TNFRSF14 TNFSF11 TOR1B TP53TG5 TPBG TRAFD1 TRAK2 TRAM1 TRAM2 TRHDE TRIO TRIP13 TRPC4 TRPM1 TRPM3 TSHR TSPAN31 TSPOAP1 TTN TUBB6 TUBGCP6 TXNDC15 UACA UBE2T UBE3C UCK2 UGT1A4 UGT1A9 UGT2B15 UGT2B7 UGT8 UPK3BL1 USH2A USP3 USP32 USP37 USP6 USP8 USP9Y VAV3 VCAN VCP VEGFA VHLL VPS50 VTN VWA3B WDR44 WDR76 WNT2B WSB1 XDH XIRP2 XPO1 XPO6 YBX1 ZACN ZBTB40 ZCCHC4 ZDBF2 ZEB2 ZFP1 ZFP62 ZGRF1 ZHX2 ZIC3 ZMYM4 ZMYND19 ZNF140 ZNF175 ZNF256 ZNF267 ZNF280C ZNF347 ZNF410 ZNF43 ZNF432 ZNF451 ZNF454 ZNF501 ZNF507 ZNF548 ZNF568 ZNF608 ZNF615 ZNF678 ZNF682 ZNF695 ZNF714 ZNF721 ZNF727 ZNF730 ZNF75D ZNF766 ZNF780A ZNF816 ZNF821 ZNF836 ZNF841
